Paper: PMC12827983
Gene lists read by software from the paper's tables and supplementary files (Rummagene). Names were converted to human gene symbols, whatever the organism studied; row order is not kept.

Column: 41598_2025_32701_MOESM1_ESM.xlsx-Suppl_Table_5_1ºAB-Unnamed_1
Genes (6): POU2F3 ITPR3 CA4 KCNQ1 PROX1 SHH
